Paper: PMC8176461
Source: Rummagene, which extracts columns of genes from supplementary tables. Genes are given as human symbols even where the study used another organism, and not in the table's order.

Column: v1.xml-Table_2-Kunkle_et_al_2019
Genes (19): ABCA7, ADAM10, BIN1, CASS4, CD2AP, CLU, CR1, EED, EPHA1, FERMT2, HLA-DRB1, INPP5D, IQCK, MS4A6A, NYAP1, OARD1, SLC24A4, SORL1, SPI1

Column: v1.xml-Table_2-Jansen_et_al_2019
Genes (15): ABCA7, ADAM10, APOO, BIN1, CASS4, CD2AP, CR1, INPP5D, IQCK, MS4A6A, PSMC3, RIN3, SORL1, STYX, TREM2

Column: v1.xml-Table_2-Functional_Evidence
Genes (18): ADAM10, BIN1, CASS4, CD2AP, CD33, CLU, CNN2, CR1, EPHA1, HLA-DQA1, INPP5D, MS4A6A, PICALM, PILRA, SCIMP, SLC24A4, SORL1, UNC5CL

Column: v1.xml-Table_2-Unnamed_4
Genes (10): ADAM10, BIN1, CASS4, CD2AP, CD33, CR1, MS4A3, PICALM, SCIMP, SLC24A4
